Paper: PMC12082150
Source: Rummagene, which extracts columns of genes from supplementary tables. Genes are given as human symbols even where the study used another organism, and not in the table's order.

Column: BNEO_NEO-2024-000299-mmc2.xlsx-Lymphocyte_diff_genes-leukocyte_differentiation_pathways_genes
Genes (59): PIK3R1 CR2 IFNK FOXP1 CD40LG IL6 IL7R EOMES TSC1 GATA3 RAG2 LEF1 CD1D NKX2-3 MALT1 DOCK10 KIT ITGA4 THEMIS BCL11B RC3H1 NOTCH2 ZFP36L1 PLA2G2D HDAC9 GPR183 CMTM7 ANXA1 DLL1 DOCK2 RSAD2 PLCL2 PTGER4 BCL2 TNFSF8 KLF6 POU1F1 ZFP36L2 MAFB IL12B SATB1 CTNNB1 IFNG CCR9 ATP11C ADGRG3 CDK6 PAX1 SLAMF1 FOXN1 SOX4 CLCF1 PREX1 FZD8 CHD7 PLCG2 IL15 ATG5 TPD52

Column: BNEO_NEO-2024-000299-mmc3.xlsx-immune_genes-immune_genes_associated_with_H3K4me1down_H3K27acdown_H3K27me3up_peaks
Genes (251): MS4A2 MATK SBSPON CD300E ACKR2 ZBP1 IGLL1 EPAS1 FER NFASC BST1 IFNGR1 CYBB IL12B QPCT CD4 CXCL9 ADA BIN2 TAB1 CDK6 IRAK3 SDCBP ANXA3 RAF1 IFNK ATP8B4 CD38 OCSTAMP NOTCH2 SP3 CH25H ADSS1 TRPM2 HRH1 UBC RUNX3 DCTN4 SMPD3 GYPB REST RAB37 HDAC4 UBE2N IL23R GYPA CXCL13 KLRK1 GPR65 IL15 RELT PARP1 TGFBR1 TUBB4B LCP2 IL18RAP CEACAM8 VPREB1 IL12A SHB SOX4 ITGB2 CD34 HMHB1 HES1 CCR9 JUP TSPAN2 MSH6 CD47 RTKN2 VAV3 SPTA1 FTH1 AP1S2 SYNGR1 SMAD6 CD96 ACTN1 CASP4 CCR5 TLR2 TRAF6 FYB1 IL36G TREM1 SPNS2 CD80 PDE4D NLRP3 NKX2-3 AMPD3 LY75 MSN PADI2 SMAD3 OTULIN GRAP2 SH2D1A PAK1 LTA4H SIRPB1 ZFPM1 EMP2 ANGPT4 EOMES IL6 CDKN1C TINAGL1 CD164 EPHB3 KLRD1 GLIPR1 ADGRE2 SATB1 AKIRIN2 HIF1A IL6R GSN MEOX1 PTGDR2 CRIPTO CD1C IRF4 IL1A CALML5 IL37 TIMP2 IL1B CSF1 S1PR1 NCR2 IL31RA ACTR2 BATF3 PRDM1 EBI3 HMGB1 CD244 LGALS9 RAB17 RAB33A CLCF1 PAG1 CEACAM1 JCHAIN COMMD3 NECTIN1 PIP4K2A SFTPA1 RET SIRPG CR1 CXCL10 PSMA1 ZBTB16 CEACAM6 SFTPA2 IKZF1 FLI1 EPS8 CMTM6 CASP8 SERPINB6 CMTM7 PELI2 CD1A PGLYRP3 LGMN TNFAIP3 PAX1 TNFRSF13B FYN KIT TNFSF15 IL5RA DBH IDO2 LTF TSPAN14 HCK EFNB1 PLA2G2D GPR17 C7 SERPINB9 CX3CL1 PTK2 IL19 IL1RN PADI4 CD3E KAT6A CD300LD SNRK GYPC SEC14L1 CCL28 PRF1 VNN1 GGH CCR6 HEBP2 SLC2A5 SLC27A2 SLC2A3 CCR1 GCNT1 POU1F1 EDN3 FFAR2 PDGFB CCL22 TNFRSF21 TNFRSF11A ADGRG3 FKBP1A EPCAM CSF1R ETS1 SIRPA PRKACB LY86 HPSE CD109 CCL1 ESAM CD93 ARG1 TNFSF8 PLA2G2A PPARG MAP3K8 SHH CCL2 PIK3CG IQGAP2 ARHGEF5 CCL17 TNFSF10 KIRREL1 APOBEC1 CEACAM3 ITGA4 CD300LF FASLG RAP2B CD3D KIF13B SH2D1B SEC13

Column: BNEO_NEO-2024-000299-mmc4.xlsx-H3K4K27dn_K9up_genes-Immune_genes_associated_with_H3K4me1down_H3K27acdown_H3K9me3up
Genes (1252): DIPK1C MAX PRKCQ BAMBI PTCHD3 HOPX EI24 PRPS2 ITIH2 F2RL3 CNTF CSPG4 MYOZ2 TMPRSS2 SCML2 GRIN2A FGF23 THBS2 STMND1 GRB10 AAK1 MGP CDO1 DYNAP B3GNT7 ANKS6 SLC22A16 CAMK4 PAX1 OR6Y1 MAP4K4 CHRD CENPVL2 CGA PIK3R5 CST11 NET1 OR2W3 ARHGAP12 CCR3 ZBTB18 TBC1D8B CDC50B OSBPL6 DCANP1 AKR1C1 PRSS58 CYRIA RYR2 SOX7 TGM5 DEPTOR HCK CERS6 ZFHX3 EEPD1 CDK1 SNX19 RPF1 LINGO1 SAMD4A SLC16A9 PHACTR1 SLC4A4 SBSPON CYP26A1 ROPN1L RNF7 CCR9 SLC25A37 GLDC TMEM106A TIPE3 PKP2 H4C6 DST GATA4 BMP3 ZNF622 CLIP2 BNC1 CRHBP SCN3A ANP32A IL17A DCT PTK2 LY6H ADGRA3 FASTKD5 PSMA1 OR8B8 UPP1 UST RYBP NKX2-2 TBCA SLC2A3 HHIP F2R UBXN10 NOTO MSX1 FMNL2 NKX6-2 CERKL ZNF75D ARFGEF1 VENTX SORCS3 TNFSF10 NPR3 PTCHD1 ALPP KRTAP19-8 CDH26 SLC38A11 ZCCHC2 IGFBP2 CT55 GREM1 FCN1 CAP2 FADS1 RCAN2 RORB TTR SPRY4 CYBB USP2 BDKRB2 PPP1R21 INTS10 GOLGA8B DCBLD2 TPST1 CDC20B APOBEC1 UBE2L5 WT1 PDGFRA ITM2C CRNN CRYAA HDGFL3 FOXB1 SOX13 VPS37B MNS1 SDHAF3 C1orf115 MED4 ETFBKMT C9 CCN2 PRKAA2 TMEM273 KCNA1 PIP4K2A LNX1 HTR2A ESAM SRGAP1 LRRFIP1 TMEM26 CFAP46 MMP13 BCL11B CSNK2A3 GNA14 NEURL1 TMEM18 POPDC1 PACRG ITLN2 KCNMA1 CCDC42 RIPPLY3 ANK3 UTP3 CHL1 SELENOP DTHD1 YAP1 ITGB8 OBP2B LARGE1 FZD8 CENPVL1 UHMK1 OR1J1 SLCO5A1 BHLHE41 HS3ST3B1 CYP39A1 OR2B6 SLC22A11 PAG1 EPCAM PTTG1IP PRRG1 SEMA3D BASP1 SALL1 IL1B FOXA2 NKX2-6 RHOBTB3 GDPD5 MYADM SORL1 CCL22 DGKK KCNQ3 MEGF10 CRADD GATA6 MSRB3 FAM50B BATF3 LCE5A UACA SLC19A3 TYW3 TIMP3 CPN2 HAPSTR1 NIBAN1 BCAS1 PPCDC ART4 ZNF596 UBE2E1 HMGCS1 SCAF8 TM6SF1 ECI2 BAALC NRCAM PRSS12 OR6V1 FOXL3 ENPP1 HESX1 AMBN MARCKS SYNDIG1 NPC1 MRPS6 ANXA3 EREG PCOLCE2 THRB AHR HTR3A SERPINB10 CORO2B APPL2 PHLDB2 GPR55 TRIM66 RAB18 VIPR2 KLRD1 CUX2 DUSP22 ADAM23 VSIG2 TXK LMX1A GZMB NTF3 PTPRO TOX MAFB LPIN1 PRXL2A AREG TMEM100 GARIN4 PBK FYB1 OR6P1 RPS20 PLCH1 RTKN2 GPR42 FMN1 IL1RN SH3RF1 POU3F3 SPP1 CXCR2 MX1 TRIM55 IFNK MGAT5B APBA1 MYO1F COPRS NPAS3 MME TIMMDC1 GIMAP6 ABTB3 LMNTD1 OR2B11 FAM169A TSHZ3 CEP112 FGFBP1 SALL3 RET EML6 KCNMB1 MEP1A KIT PPM1L CCL20 EPS8L3 DNAJC6 CEP78 CGGBP1 NIPAL1 SPTA1 FGF6 PCSK5 IL6 MBOAT2 CNTN5 GLIPR1L2 RIBC2 VWC2 CACNA2D4 ZBP1 WDFY2 NALF2 TNIK TACR1 SPATA18 CDH17 ENAH NID1 IGFBP3 EGF ITGB2 RHCG CLDN10 IGLL1 CTAGE8 NRIP1 PPARG OR10G7 NID2 AASS RADX CCL2 TTC7B CCDC182 TLE1 RNF152 HIF1A JAG1 EDA SPIN1 GAS2L3 TEKT5 NSMAF CAGE1 ESX1 SNX2 ARHGEF5 AMPH ZBED2 WWC2 KLF3 ITIH5 CST3 HSPA4L TMIGD1 CD9 CRH C14orf132 PLCXD2 ENTPD4 COL6A3 LRPPRC CD300LF ZDHHC23 CCDC150 CASP10 CAPZA2 IL22RA2 VAV3 SIRPB2 TNFRSF11A ANXA8 MEIS1 ERMN ADGRG6 JAM3 DUSP6 PKHD1 STAT4 LRATD2 CHST11 CDK14 SETD4 ESD IFNGR1 TNS1 DNASE2B GRAMD4 ELAC2 PKDCC EBF3 ADRA1D SNORC CA6 PRR16 DRC11 USP12 FGF12 TSPAN6 ARG1 CABYR TDRD1 FNBP1L ZNF608 CAPRIN2 HOXD11 PDE8B HRH4 ADGRG5 PREP OXGR1 C8orf88 BAIAP2L1 SCML4 IL12RB2 GPIHBP1 SPATA6 HES1 CDCA7 INSC NBPF4 ARL5A FAM133B BID LAMA3 GHSR ZDHHC14 GNB4 SLC2A7 CD300E MANSC1 CMKLR2 KRTAP4-11 MED30 FEZ1 LCA5 RASSF6 LRIG1 IL12B MTSS1 FZD7 ARL14 TAS2R60 MKX LRP6 SIRPA MLPH NPM1 BEAN1 SNAPC1 TEAD4 GFM2 A2ML1 EQTN RTP3 ALDH1A2 SELENOT CEACAM8 TUBB2A PGLYRP3 SINHCAF IGFBP7 MAP4K3 INTS6 STEAP1 FAHD2B SCML1 GRIP1 HHIPL1 NSFL1C RUFY4 HMCN1 HHAT ARL14EP LGSN PTGIS SLC19A1 EID1 PMEPA1 ARHGAP15 DHCR24 KLHL6 TTLL2 XK RASSF8 CFAP91 IMP3 SMC1B GRAMD1C TMEM33 ARHGAP26 CYP24A1 LRRC3 MOXD1 AMOTL1 ELK3 SPIDR ZNF704 P2RY1 DLX2 CEACAM1 ITGA4 STARD4 BBX LGMN AKAP7 PLAUR PSAT1 LZTFL1 ARHGAP10 CD300LD STEAP2 PHLPP1 IQGAP2 ASPH NPY1R ZIC5 NFIB SYPL1 MGAT3 TNFSF15 HMSD EPHB3 LGALS8 MSRB2 FGF9 EOMES GYPB KLRK1 KCTD12 AGL CD1B KRTAP4-12 SPINK2 TC2N GSTK1 KCNA6 CAPN13 CBR4 LRTM2 FBLN1 C3orf52 GOLPH3 EDARADD GABRR3 MACROH2A2 GPRC5D RNF144A EMP2 COL26A1 ZNF618 SIRPD AKR1D1 OSBPL1A BTBD1 ABI3 PPM1A MAGEF1 SLC39A10 MOS SOX4 TSPAN14 CD109 VWA5B1 IL17RD DEPDC1 TSPAN9 CRISPLD2 SPON1 CHMP4C DGCR6L FAM161A MISO1 KPNA4 DAB2 RNASE3 CCR1 GSC SERTAD4 TEX44 CSGALNACT1 CUX1 MED12L SLC22A23 PRDM14 ZNF169 UBE2E2 PPM1B HOXD10 SIRPB1 RGS6 RAB6C INCENP TNMD ST8SIA6 SMIM23 OGFOD2 ETS1 EFNA5 CST8 GLB1L2 SLC9C1 KSR1 CLCC1 KLHL35 TMEM192 ARRDC4 SNTG2 TRIM36 SUN3 PLA2G2D TMX3 CCDC102B CWC15 BMP2 CNPY1 SYNM WDR4 CCM2L E2F8 KCNG2 YAE1 PIK3R6 NEGR1 TICRR ACKR3 GCM2 ID2 CD80 IGF1R CCDC148 SVOPL NXNL2 NHS FEN1 SEMA5B ATP10A CD1D NOS1AP LOXL4 ZNF32 CYTIP SORBS2 GPRC5A HAO2 KIF5B MFHAS1 RNASE1 PTF1A DENND5B GPSM1 SPRING1 KIF26B GPR157 FYN FHIT GPR12 PCSK6 ACTL7B SLC4A7 EPGN SLC24A3 ADD2 CHRDL1 S1PR1 GRID1 EPHA3 EPHA4 NEDD4L IL37 PLXDC2 KDM8 CNNM1 CCDC28A NAP1L2 GNG11 INSR IRX2 PKP4 SNRK OGFRL1 PRKACB TSN ITLN1 LAMB4 C3orf38 HEY2 KATNAL1 FOXJ2 KCNJ16 GAS7 RBMS1 STEAP1B RHOBTB1 SCARA5 TEX9 GUCY1B1 DPYD GCNT1 PON2 TNFAIP3 SUB1 ITPRIPL2 AGR2 ABCA4 SIPA1L2 MAMLD1 IL36R NT5E TTLL10 TOX3 DOCK5 SIGLEC15 SULT1C4 RPS6KA4 ABO AMBP LAMC2 ITM2B SHROOM3 OR2T8 PENK KRT78 JCHAIN PAPLN CLEC20A H3C6 FOXD3 IL33R SH3BGRL MGST2 TMEM61 SPSB1 ZNF730 MYZAP NRP2 EID3 CDH12 HOXD13 KHDRBS3 SLC6A11 IRAK3 ATP8B1 MS4A8 C8orf74 GJA3 MYOM2 ADGRF5 FRMD4B ZDBF2 PTPN14 CTAGE4 AK5 DENND3 SMCO2 CIB4 B4GALT5 OR10Z1 KCNS3 FTH1 GLUL SAMD3 EN2 SLC9A9 DENND2B TRIQK COL5A1 SERP2 TIMP4 EPB41L2 KRTAP4-9 GGH SMAD3 C9orf72 PXDC1 SMIM3 TUBB2B RETREG1 AKT3 KDM3A CDH2 HNRNPD TBX3 IGSF9B ULBP3 KIF14 CDH5 MAML3 SLC39A6 CSF1 MFSD6L SCARB1 TFCP2L1 TTC23L URB2 CDK6 WDFY4 TSPAN2 CTIF STC1 NTN1 TRABD2B NECTIN3 PGPEP1L LMCD1 GCOM1 RAB17 KCTD15 NOBOX DIPK2B CCL28 SYT16 EPHA1 RTRAF SATB1 ENAM IFT70A DYRK2 BARX2 CLDN14 H4C5 DYNLT3 PLLP ZNF518B GPC5 PON3 ERI1 OR2A42 ACTBL2 MMP9 BAHCC1 HSD17B12 AFF2 IRX3 SLC2A5 KIF5C NGEF HSPH1 ASAP1 FABP6 ZBBX MECOM IDO2 CRIPTO ZNF488 CD96 DCTN4 EPS8 STK32B SHANK1 DSG2 SUPT3H ZFR2 DOK4 FER1L6 SLC27A2 TRPM2 SYT15 USP53 TMEM163 TTLL7 LPAR1 PRR5 GEM CHAT KCTD3 FHL2 ZNF521 SLC18A1 FFAR2 ZBTB16 DPH5 RBM11 MRC2 APP OTULIN NCAM2 HOXD12 MKI67 EPAS1 MAP3K8 TMEM200A TAS2R40 NPY FHL1 CYTL1 CTDSPL ELOVL4 BIN1 RPRD1A SERPINB9 ETS2 FAM81B TRAM1 VANGL1 GADD45A ZEB2 RAX2 FBXO3 SYT17 VNN1 ACTL9 CSF2RA TLR4 PIGP PGRMC1 PPFIBP1 CLDN24 ZFAND6 COMMD10 CDHR3 BTBD3 GLRX AKR1E2 OLIG3 TRIM58 SPINT4 COMMD3 KCNK18 VSTM2B FBLN2 AUTS2 PPP4R2 AOAH PTGS1 SEC14L1 NFIA SIK1 GLYAT PTPN13 TBC1D16 TSHB TNFSF8 EXOC3 MATK RNF128 LY86 TSPAN13 TUBB6 SYCP2L GAS1 GJA5 BTG1 HAPLN1 MRPL57 LTA4H KLK10 KCNA5 ACOXL CMPK2 IRGC IL3RA PALD1 TLX3 ZNF18 SCHIP1 ZNRF1 PDLIM3 COL12A1 GNAQ POP4 ZNF516 ATP5PF CACNG7 VPS13B FOXC2 TES GABBR2 CPVL PDE5A RSAD2 E2F3 PARP4 CDKN2AIP MRPL46 AHRR PTGDR TNFRSF18 TNFRSF21 PRDM1 GPSM2 FRRS1 SYT2 ASB17 PCBP3 H4C4 ADAMTS10 SGK1 KLRC4-KLRK1 PARM1 GEMIN8 CASP8 FRMD6 GRAP2 DNAAF4 SPRY1 GJB2 IL38 SLC25A27 ISM1 MEX3B CMTM7 F2RL2 ARHGAP22 NXT2 ALG2 SLC14A1 SHISA2 MSH6 OR7C1 CYP46A1 CCDC187 SOX9 IL15 MS4A13 LAMC1 MCTP1 OSR2 GALNT5 DKK1 TIAM1 ITGB6 IL36G HIP1R METTL27 SUN5 HELB PM20D1 MRPL42 MREG CREB3L2 DRGX EFHC2 CRLF2 ST3GAL6 OR2A1 LIPC MMP12 GYPE HTR1F JCAD CACHD1 ADGRG7 DPF3 B3GALT1 UBASH3A MPPED2 PHOSPHO1 DCHS2 TSEN2 REEP1 SYT3 FAM110C MYO1B PERP KLHL2 STRAP ATP8B4 ADRB1 RFX2 HMGA2 SPART TMEM144 RIOX2 ETNK2 CPD PLXNA2 ADGRE2 RIOK2 FAR2 NANOG NOC4L RIMKLB DCP1B CDC42BPA LAMB1 OR6C65 FGFBP2 BST1 SOHLH2 PLSCR2 KBTBD11 GLIPR1 CCPG1 TRIO OR6C76 HTR3B GTF2A1 PAK1IP1 ST6GALNAC3 ATP12A WNK3 CABLES1 UBE2N SMAD7 SLC10A2 GALNTL6 LDHD CACNA1C OR8B12 CIMIP2C TACSTD2 TGFA HFM1 MAOA PLCB1 CYP27C1 ADGRD1 DDC OR6S1 FAM90A26 NMUR1 PLXNC1 VWF NCAPG2 B4GALT6 PAM ARHGAP32 ACVR2A CD38 ATOH1 KLHL24 SLC2A14 HOXD9 CPAMD8 VAX1 ITGA6 POMGNT2 FSHB ALPG MRPS23 RFPL4B SH3RF3 ECHDC1 ZNF492 SLC26A9 LVRN FIGLA PDE9A CXCR6 RPL21 SLC71A2 CXCR1 RFC3 WFDC10B GRK5 FAM124B CMTM6 SIAH2 LAMA4 SHOX2 TM9SF4 IGSF10 PRNP SH3TC1 FGF14 SLC44A3 CCDC102A SYDE2 RPP40 PPP1R14C GSG1 GCSAM RERG ATF7IP2 CCNJ THOC1 EMP1 ACP6 RSPH1 SMLR1 THY1 NEFM FGD4 MACROH2A1 COL28A1 SIRPG KCNJ2 AVP ZNF423 EBF1 RNF220 ADARB2 RNASE4 ANKRD50 LMO2 SFMBT2 RPL34 DRD5 NLRP3 ACTG1 BCL2A1 AGR3 ZNF365 ABLIM2 ST20-MTHFS PROKR2 ZMIZ1 AFG3L2 MICAL2 S100Z ABHD17B C1QTNF7 ANXA4 NRXN3 ADGRG1 NEFL ARL9 NOX5 TRPC1 MYOF PAQR9 PLD4 FZD6 SLC6A20 ZNF782 PYROXD2 CRIM1 ST3GAL4 PLA2G5 SLC28A3 GBE1 SERPINB6 SH2D1B CALCB MEF2A TRIL
